Paper: PMC12829305
Gene lists read by software from the paper's tables and supplementary files (Rummagene). Names were converted to human gene symbols, whatever the organism studied; row order is not kept.

Column: ol-31-03-15459.nxml-Table_I-Gene
Genes (10): GAPDH JUN SLC19A1 TYMS FOLR3 MCL1 BCL2 MTHFR SLC46A1 VEGFA
